Paper: PMC5484716
Gene lists read by software from the paper's tables and supplementary files (Rummagene). Names were converted to human gene symbols, whatever the organism studied; row order is not kept.

Column: 41598_2017_Article_4434.nxml--Gene
Genes (6): BCL11B, TNFSF10, MMP9, MMP2, BCL2, BCL2L1
